Paper: PMC7992848
Gene lists read by software from the paper's tables and supplementary files (Rummagene). Names were converted to human gene symbols, whatever the organism studied; row order is not kept.

Column: 13072_2021_388_MOESM1_ESM.docx-0-Gene
Caption: genome, and did not appear to be concentrated at specific genomic locations. There were **1**  Additional file 1. Supplementary tables and figures
Genes (43): INTU, THUMPD2, SLC39A12, RELN, TRAK2, DMD, CEP70, IVL, PAK5, SLC15A5, TBC1D8B, SHROOM3, RERG, CYP19A1, PTK2, CACNB2, HDAC8, CD96, PLA2R1, ACVR2A, PSKH2, MTUS1, VMA21, SRGAP1, TMPRSS11F, TSPAN6, SORBS1, IQGAP1, DNAJC3, SDAD1, MYCT1, SELENOK, RBPJ, ITPKA, RBL1, FBXO48, OPHN1, GPM6A, ZSCAN9, TENM2, DGKI, RGL1, CLEC5A

Column: 13072_2021_388_MOESM1_ESM.docx-1-Gene
Caption: genome, and did not appear to be concentrated at specific genomic locations. There were **1**  Additional file 1. Supplementary tables and figures
Genes (42): UHMK1, LYPD6B, ST8SIA2, IGF1, AP1S2, PACRG, FLI1, AGMO, MYO1D, KRTAP26-1, HSP90AB1, KCNQ3, IL7, LMNTD1, THSD7A, MRTFB, SLC8A1, RYR3, CMKLR2, SBSN, DSCAM, SLC30A8, BMP3, KHDRBS2, IQUB, HDAC8, PDE3A, LRRC9, LIMCH1, TOP1, CNTNAP2, PITX2, SPOCK1, AICDA, FGF3, BAZ2B, TRIO, UGT8, CRISP3, CNTN1, PDE6A, CALCRL

Column: 13072_2021_Article_388.nxml--Gene
Caption: genome, and did not appear to be concentrated at specific genomic locations. There were **1**  The top 20 most significant differentially methylated genes with a log2FC > 1.2 at the 4-h time point, ordered by magnitude of log2-fold changeRGL1LOC101927156RERGDMDDNAJC3ACVR2ACACNB2HDAC8MIR449CSDAD1
Genes (8): SDAD1, RERG, DMD, ACVR2A, HDAC8, CACNB2, DNAJC3, RGL1
